Paper: PMC6224601
Gene lists read by software from the paper's tables and supplementary files (Rummagene). Names were converted to human gene symbols, whatever the organism studied; row order is not kept.

Column: 41467_2018_7127_MOESM3_ESM.xlsx-2a-Unnamed_2
Caption: are available from the corresponding authors upon reasonable request. The source data underlying Figs. **1**  Supplementary Data 1
Genes (7): G6PD GAPDH GPI HK2 PFKL PKM TPI1
